Paper: PMC11221141
Gene lists read by software from the paper's tables and supplementary files (Rummagene). Names were converted to human gene symbols, whatever the organism studied; row order is not kept.

Column: 40246_2024_640_MOESM7_ESM.xlsx-sTable7a-Unnamed_5
Genes (7): ICAM4 GRAP ATP7B NUCLEOLIN FOXJ1 GPAM CASTOR1

Column: 40246_2024_640_MOESM7_ESM.xlsx-sTable7b-Unnamed_5
Genes (42): RUFY2 SYNE3 XYLT1 R3HDM2 FZR1 PODXL KCNG1 LTK FGFR1 RNF38 INCENP FOXO3 METTL1 VAMP5 GRHPR RRS1 PTPN9 ZNF407 PDE4DIP NUBP2 SNRPG TMEM9 PURB BRSK2 VAPB NUTM2B SYCP1 TAF15 PANK3 YBEY ABHD15 MAPK11 RBM19 RPLP1 KCNN2 LRWD1 SYMPK PKDCC RAI1 GOLGA3 NFE2L1 NPM3

Column: 40246_2024_640_MOESM9_ESM.xlsx-sTable9b-sTable_9b_Selected_CpGs_with_DIABLO_distinguishing_individuals_with_high_and_low_SRT-LTS_scores
Genes (30): TENT5C MTA1 UGGT2 MGAT5B DOCK2 ZFAT FBXL8 RPS6KA2 PLEKHA6 TRANK1 PRND LRCH1 PTCH1 DIO1 H2AC1 SEC14L2 CLMP TMED8 AP1B1 ZNF727 ECRG4 MCM8 B3GLCT DYRK1A ENTPD8 GASK1A TMEM273 CAPN1 NRP2 ZNF384

Column: 40246_2024_640_MOESM9_ESM.xlsx-sTable9c-sTable_9c_Selected_genes_with_DIABLO_distinguishing_individuals_with_high_and_low_SRT-LTS_scores
Genes (20): PDE4DIP SYMPK BRSK2 RRS1 PTPN9 FOXJ1 FGFR1 METTL1 ATP7B NPM3 KCNN2 YBEY RUFY2 GPAM TMEM9 NFE2L1 VAMP5 RNF38 TAF15 SNRPG
